Source: Rummagene, which extracts columns of genes from supplementary tables. Genes are given as human symbols even where the study used another organism, and not in the table's order.

Genes (76): BIRC3, FOS, NFATC1, TNFSF10, IRAK3, MYD88, PMAIP1, IL1R2, TNFRSF10B, DFFA, SEPTIN4, CASP10, TRAF2, BCL2A1, IRAK1, MAP2K4, CEBPG, CASP9, TRADD, CASP8, BIRC7, CFLAR, CDKN2A, HRAS, MCL1, MAP2, MAP3K14, BAG3, BIRC5, TRAF1, NAIP, CAPNS1, BIRC2, PTPN13, APAF1, TNFRSF10A, TNFRSF1B, XIAP, CHUK, MAP3K5, IRAK2, BCL2, PEA15, CASP7, MAPK3, TNFRSF6B, MAPK1, BMF, BAK1, AIFM1, BBC3, FADD, FAS, HTRA2, CASP6, CASP3, IL1R1, MADD, BCL2L10, BAX, BCL2L11, BIK, CALM1, BCL2L1, FASLG, IKBKB, BIRC6, NFKBIA, TRAF6, BID, NFKB1, MAPK8, HRK, BCL2L2, TP53, TNFRSF1A
Column: pone.0012243.s003.xls-all_interactions-Protein_1
Caption: better view we did not display all of the 940 known interactions, please see **File S3**  Protein interactions from our database search and our interaction prediction analysis. Sheet one shows already known interactions from our database search. Sheet two shows putative interactions, proposed by our interaction prediction model.(0.09 MB XLS)  Click here for additional data file

Genes (73): MAPK3, TNFRSF1A, BCL2, HTRA2, TP53, PTPN13, UCP2, BAX, BIRC6, MAPK1, FOS, IRAK4, CASP8, TNFSF10, BCL2L11, TRAF6, FASLG, DFFA, CFLAR, PEA15, CDKN2A, CHUK, TRAF2, AIFM1, BNIP3, TNFRSF10D, NFKBIA, FADD, BAK1, MYD88, TNFRSF10C, DAXX, BIRC5, MAP2K4, NFKB1, IKBKB, HRK, APAF1, DIABLO, TNFRSF10B, TNFRSF11B, CASP3, CALM1, TRADD, IRAK1, MADD, MAP3K5, BIRC2, TNFRSF25, MCL1, IRAK2, CASP6, BCL2L1, MAPK8, XIAP, BCL2L2, CASP9, PIDD1, ENDOG, MAP3K14, PMAIP1, IL1R1, BCL2A1, BBC3, FAS, CAPNS1, BID, BCL2L10, CASP7, JUN, TRAF1, TNFRSF10A, HRAS
Column: pone.0012243.s003.xls-all_interactions-Protein_2

Genes (23): CALM1, TRADD, MCL1, FASLG, BIRC7, SEPTIN4, BCL2L2, NFATC1, XIAP, CASP8, TRAF6, CASP3, CASP9, TNFRSF1B, TNFRSF1A, BIRC5, CASP10, CFLAR, MAPK3, BIK, HTRA2, IL1R1, BBC3
Column: pone.0012243.s003.xls-unknown_interactions_21-Protein_1

Genes (14): JUN, BCL2L1, TNFRSF25, AIFM1, CASP3, PMAIP1, MCL1, BIRC6, IRAK1, ENDOG, TRAF6, FASLG, TRADD, CALM1
Column: pone.0012243.s003.xls-unknown_interactions_21-Protein2

Paper: PMC2924379
